Paper: PMC4908701
Source: Rummagene, which extracts columns of genes from supplementary tables. Genes are given as human symbols even where the study used another organism, and not in the table's order.

Column: 12014_2016_9114_MOESM3_ESM.xlsx-CAL27_CURCUMIN_pTy_R1_R2_R3_out-Sathe_et_al_2015_Phosphotyrosine_profiling_of_curcumin-induced_signaling
Genes (351): FH, CASKIN2, SND1, SHC1, ENO1, LIFR, EFTUD2, LDHA, CD2AP, ARAP1, TOM1L1, MAPK13, ALDOA, ATP1A1, RHBDD1, PLXNA1, FUBP3, PTBP3, BCAR3, DCBLD2, EPRS1, MYO1E, NEDD9, IQGAP1, PDLIM1, SLC5A3, ACP1, PAK6, EWSR1, ANKS1A, PPP1R12A, MAPK14, COL17A1, STIP1, ANK3, C12orf75, LASP1, CCDC88A, ANXA1, BAG3, TLN1, EIF3C, TNK2, BCS1L, FAN1, EPG5, KRT17, EMD, PCBP2, TBK1, PRRC2B, CEP85L, ARHGAP5, OCLN, PIP5K1A, PSMC1, ANXA2, AXL, ACTG1, CDKL5, TJP1, FRK, DBNL, TNS2, RBM8A, DSG2, NAPRT, TMEM106B, HNRNPA1, PTK2, SPTAN1, STAT3, STAM2, MTMR10, TEX14, CAVIN2, FAT1, FAM20B, PTTG1IP, SCARB1, MARVELD2, PPP1R2, EHD1, FAT2, ROCK2, TRA2B, GIT1, TNS3, JAK2, DYRK1A, CLNS1A, ERBB2, TYK2, STAT5A, MEIOB, PDAP1, EHBP1, CFL1, IL6ST, ASXL3, MPZL1, RAB34, KRT14, PTK2B, CAV1, EPHA2, BCR, PTPN6, C11orf52, ATG5, ARHGEF7, FRS2, MYO5C, SIRPA, TPD52L2, IK, ARHGAP35, FER, PLCG1, CTNNAL1, LCK, RPS21, CTNND1, SERBP1, GAREM1, MAPK12, PYM1, CDK5, MAPK11, RIN1, CTNNA1, ABL2, CDH1, PAG1, INPPL1, TUBA1A, PEAK1, PTPN11, ABLIM1, PPP1CA, SLC38A2, FAM120A, GABPA, CYSTM1, APH1A, PHPT1, BRAF, CDK16, VPS33A, ESYT1, GAB1, CLASP2, LPP, CDCP1, FXR1, ABRAXAS2, CACYBP, SHB, TXNRD1, PKP3, FLNB, TAGLN2, C6orf132, MARK2, TRIM29, YES1, SCAMP3, N4BP1, RBM14-RBM4, PTGES3, DPY19L2, PRRC2A, EHD4, RIOK1, HNRNPA2B1, ITGB4, LDHB, G6PD, DCTN2, VTA1, ERRFI1, MATR3, JAK1, GIMAP8, NUMBL, PKP4, EFNB2, PLEKHN1, TJP2, MVB12A, CALM3, LSR, UBA1, SLC25A46, FNBP1L, SEC16A, EPB41L1, KIAA1217, PCDH7, PRP4K, DMBT1, HSPA1A, ZNF185, BAIAP2, VCL, FKBP4, CDC42EP2, PTPRK, SLC6A8, HNRNPK, EPS15, SERINC5, EIF1B, HNRNPA3, ADAM9, EIF4B, NCS1, PXN, HSP90AA1, CRKL, CTTN, KIRREL1, FLOT2, PLEKHA5, TFRC, ABI1, KRT5, STAU1, C11orf58, PALS1, MAPK1, DOCK1, CORO1C, ERBIN, HNRNPH1, AHNAK, KRT6C, SDC4, ROBO1, TOM1, SDCBP, EPHB4, PPP1R14B, AFDN, CD99L2, SEPTIN7, PTPRE, EIF2AK2, GOLIM4, RPS2, GAB2, AFAP1L2, NECTIN2, SYDE2, CD101, EGFR, IGF1R, MAPK9, CDV3, MAPK3, ARAP2, PLEC, MFAP3, DSP, SHANK2, NSFL1C, ITGB1, MET, SUGT1, ASAP2, EFHD2, PKP2, BCAR1, RPS27, SEPTIN9, VASP, RAB10, EPHB2, YAP1, PLEKHB2, SYK, SH2D3A, FGFR4, BID, LYN, PDLIM5, DDR1, RBCK1, ZDHHC5, PLIN3, PRRC2C, CXADR, CLDN1, PLEKHA6, NCAPD2, ABCF1, CAVIN1, GSK3B, REPS2, APC, TUBA1C, NFKB2, CBL, HSP90AB1, HNRNPU, CDC42BPB, RPSA, PIK3R1, PARD3, MICALL2, RIPK1, SLC9A1, RPS14, PRKCD, SACK1H, NCK1, PIK3R2, MAPK10, ITSN2, VAV2, CRK, DHX29, LDLR, STK36, JUP, ERBB3, PPP1R13L, SNAP23, TRIP6, KIF13A, WASL, ATIC, CLTC, PI4KA, HCLS1, EEF1A1, RASAL2, ZDHHC20, ARPP19, SPNS2, EPB41L2, PPP1CB, MYH9, C1orf167, PTPRA, RPS10, EPHA1, NPM1, ATP2B2, CAPNS1, CNN3

Column: 12014_2016_9114_MOESM2_ESM.xlsx-CAL27_CURCUMIN_pTy_Replicates_C-Unnamed_5; 12014_2016_9114_MOESM2_ESM.xlsx-Sheet1-Unnamed_1
Genes (351): CACYBP, RPSA, CDC42EP2, PKP3, RIOK1, GABPA, HNRNPA3, SPNS2, PPP1CB, CDK5, EPHB2, C6orf132, TYK2, SIRPA, MYO5C, LDLR, EHBP1, CDCP1, FER, IGF1R, NCAPD2, RPS14, RPS10, PLEKHN1, PPP1R2, NEDD9, GAREM1, ADAM9, ABLIM1, AFAP1L2, PTPRK, EFHD2, GSK3B, DSP, EPHB4, MAPK12, SHB, HNRNPH1, LDHB, ZDHHC20, ERBB2, EHD1, RPS2, IQGAP1, TMEM106B, SNAP23, KIAA1217, CD99L2, MTMR10, TAGLN2, EIF4B, SHC1, ATP1A1, NSFL1C, FRK, LASP1, ABRAXAS2, TNK2, ARAP2, MFAP3, FAT2, CD101, HNRNPU, AXL, EMD, DMBT1, LIFR, HSP90AA1, EPRS1, PPP1R13L, SCAMP3, CEP85L, SPTAN1, DOCK1, AFDN, TUBA1C, ESYT1, RAB34, ABCF1, LDHA, PDLIM5, SDC4, VPS33A, ARHGAP35, NUMBL, PLEKHB2, CRK, FKBP4, PRRC2B, FAN1, PI4KA, PKP2, EGFR, KRT17, UBA1, IK, CBL, BCAR1, PEAK1, PRP4K, FGFR4, EPS15, TXNRD1, PTBP3, MAPK3, ATG5, PPP1R14B, SDCBP, CTNND1, LPP, TRIM29, PTK2, MARVELD2, PARD3, CLNS1A, RPS27, DBNL, TPD52L2, SLC25A46, ERBB3, HNRNPA2B1, DSG2, ALDOA, TOM1, MPZL1, CAPNS1, PLEKHA6, DHX29, MAPK14, FNBP1L, TNS2, APC, ANXA2, DDR1, ANXA1, ATP2B2, TFRC, TRA2B, CFL1, MAPK11, MAPK9, SLC5A3, N4BP1, ABL2, TUBA1A, GIT1, SND1, PXN, INPPL1, FH, GAB1, PTPRA, FUBP3, PIK3R1, ARHGEF7, PTGES3, ENO1, FXR1, MYO1E, JAK2, PRRC2A, TNS3, ITGB4, CTTN, TLN1, LYN, BCR, PLCG1, IL6ST, SLC6A8, ZNF185, FRS2, TJP2, CLASP2, LSR, NCK1, SERINC5, DCBLD2, EPB41L1, PLEC, PALS1, MVB12A, EIF1B, MAPK10, ACP1, ANK3, TOM1L1, KRT6C, PSMC1, CDK16, C11orf58, SERBP1, RAB10, STAT5A, PLXNA1, PDLIM1, LCK, MYH9, MICALL2, PTPN6, TJP1, GOLIM4, DCTN2, CAV1, PAK6, KRT5, REPS2, RHBDD1, MATR3, EIF3C, BRAF, NAPRT, PTTG1IP, TUBA4A, CDH1, EPB41L2, ATIC, TRIP6, RASAL2, CAVIN2, MEIOB, HCLS1, G6PD, FLOT2, CALM3, PTK2B, C12orf75, CYSTM1, ASAP2, VAV2, ITGB1, GAB2, PTPN11, CLDN1, RIN1, ZDHHC5, CLTC, PRRC2C, VCL, PCBP2, BAIAP2, TBK1, PKP4, EHD4, HSPA1A, PTPRE, EEF1A1, SHANK2, SCARB1, VTA1, PDAP1, KIRREL1, CD2AP, PHPT1, ARAP1, PCDH7, WASL, KRT6A, HSP90AB1, ANKS1A, RBCK1, PAG1, STAU1, RBM14-RBM4, STAT3, GIMAP8, SUGT1, FAT1, ASXL3, PLIN3, EFTUD2, CNN3, SLC38A2, PYM1, ROBO1, JUP, RPS21, PLEKHA5, EIF2AK2, CTNNA1, NCS1, MAPK13, BCS1L, PIK3R2, SYK, CORO1C, PPP1CA, ERRFI1, STAM2, CDKL5, COL17A1, YAP1, ITSN2, CTNNAL1, NECTIN2, KRT14, SACK1H, HNRNPK, ACTG1, PRKCD, VASP, EWSR1, ABI1, CRKL, ITPR3, NPM1, MARK2, DPY19L2, CCDC88A, CDV3, HNRNPA1, PIP5K1A, BAG3, FAM120A, STK36, YES1, STIP1, SLC9A1, APH1A, ERBIN, CXADR, AHNAK, RIPK1, BCAR3, OCLN, EPHA2, FLNB, SEC16A, EPG5, ARPP19, DYRK1A, BID, EPHA1, C1orf167, NFKB2, CAVIN1, PPP1R12A, ROCK2, MET, ARHGAP5, CASKIN2, CDC42BPB, MAPK1, SYDE2, SH2D3A, KIF13A, C11orf52, EFNB2, JAK1, TEX14, RBM8A
